Paper: PMC8086123
Source: Rummagene, which extracts columns of genes from supplementary tables. Genes are given as human symbols even where the study used another organism, and not in the table's order.

Column: 13046_2021_Article_1932.nxml--Gene_Name
Caption: initial amplification step using ALG3-specific primers was performed with activation at 95 °C for **1**  Gene primersALG3ALG1ALG2ALG6ALG8ALG9ALG10ALG11ALG12ALG13FOXD1SPHK1CHST11EST2PIK3CDTBX3PPARDBHLHE40GAPDH
Genes (19): PPARD, ALG11, ALG9, CHST11, ALG3, ALG12, ALG2, SPHK1, GAPDH, ALG1, ALG13, ALG8, FOXD1, ALG10, BHLHE40, TERT, PIK3CD, TBX3, ALG6
